Paper: PMC5601697
Gene lists read by software from the paper's tables and supplementary files (Rummagene). Names were converted to human gene symbols, whatever the organism studied; row order is not kept.

Column: oncotarget-08-58835-s003.xlsx-Sheet1-Unnamed_6
Caption: et al. [35], such as the well-known cancer drivers TP53, KRAS, PIK3CA, and BRAF. (**Supplementary Table 2**)
Genes (134): ABCA2, ACKR3, AGO2, AP1B1, BCR, BRAF, CACNA1C, CAMK2B, CHD4, CHD5, CHRNA7, COL21A1, COL5A2, COL7A1, CTNNB1, DAGLB, DMD, DNAH17, DRD5, DSPP, DTX2, EP400, ERBB3, ERICH6B, FADS6, FBXW7, FLG, FMN2, FRG1, GAL3ST3, H1-2, HOXD3, HTR1A, IDH1, IDH3A, IL2RA, IRF2BPL, ITGA11, KCNJ12, KCNK1, KIF26A, KIF26B, KRAS, KSR2, LCE1E, MAML2, MAML3, MESP2, MLLT3, MRGPRX1, MTNR1A, MUC2, MUC21, MUC4, MUC5B, MUC6, MYO9A, NEFH, NES, NFE2L2, NLRP7, NPSR1, NUMBL, OR10G7, OR10H3, OR10H4, OR10Z1, OR13F1, OR1C1, OR1F1, OR1G1, OR1M1, OR2A12, OR2A2, OR2C3, OR2T2, OR4C3, OR4K17, OR4X2, OR5AK2, OR5B2, OR6C2, OR6C70, OR8B12, OR8I2, OR8U1, PCDHA13, PCDHA9, PCDHGA3, PHF2, PIK3CA, PLIN4, PLXNA1, PPP2R3B, PROKR2, PRSS1, PSCA, PTEN, RPS16, SALL1, SF3A2, SF3B1, SLC22A12, SLC39A3, SLC45A1, SLC52A3, SLC6A20, SLC8A3, SLC9A3, SMAD4, SNX18, SP8, SPOP, SPRR3, SPRR4, SSX7, TAF1, TBP, TCHH, TECTA, TERT, THEM6, TP53, TSHZ2, TTN, UBALD2, VHL, WDR18, WDR5, ZNF423, ZNF676, ZNF696, ZNF707, ZNF83

Column: oncotarget-08-58835-s003.xlsx-Sheet1-Unnamed_10
Caption: et al. [35], such as the well-known cancer drivers TP53, KRAS, PIK3CA, and BRAF. (**Supplementary Table 2**)
Genes (140): ABCA2, ACKR3, AGO2, AP1B1, BCR, BRAF, CACNA1C, CAMK2B, CHD4, CHD5, CHRNA7, COL21A1, COL5A2, COL7A1, CTNNB1, DAGLB, DMD, DNAH17, DRD5, DSPP, DTX2, EP400, EPPK1, ERBB3, ERICH6B, FADS6, FBXW7, FCGBP, FLG, FMN2, FRG1, GAL3ST3, H1-2, HOXD3, HTR1A, IDH1, IDH3A, IL2RA, IRF2BPL, ITGA11, KCNJ12, KCNK1, KIF26A, KIF26B, KLF14, KRAS, KSR2, LCE1E, MAML2, MAML3, MESP2, MLLT3, MRGPRX1, MTNR1A, MUC2, MUC21, MUC4, MUC5B, MUC6, MYO9A, NEFH, NES, NFE2L2, NLRP7, NPSR1, NUMBL, OR10G7, OR10H3, OR10H4, OR10Z1, OR13F1, OR1C1, OR1F1, OR1G1, OR1M1, OR2A12, OR2A2, OR2C3, OR2T2, OR4C3, OR4K17, OR4X2, OR5AK2, OR5B2, OR6C2, OR6C70, OR8B12, OR8B4, OR8I2, OR8U1, PCDHA13, PCDHA9, PCDHGA3, PHF2, PIK3CA, PLIN4, PLXNA1, PPP2R3B, PRAMEF13, PROKR2, PRSS1, PSCA, PTEN, RPS16, SALL1, SF3A2, SF3B1, SLC22A12, SLC39A3, SLC45A1, SLC52A3, SLC6A20, SLC8A3, SLC9A3, SMAD4, SNX18, SP8, SPOP, SPRR3, SPRR4, SSX7, TAF1, TBP, TCHH, TECTA, TERT, THEM6, TP53, TPTE, TSHZ2, TTN, UBALD2, VHL, WDR18, WDR5, ZNF423, ZNF676, ZNF696, ZNF707, ZNF83

Column: oncotarget-08-58835-s005.xlsx-Sheet1-Ensembl_Gene_ID
Caption: level in cancers than in normal tissues (fold change > 2, p < 10–4) (**Supplementary Table 4**)
Genes (43): CHRNA7, DAGLB, DRD5, GAL3ST3, HTR1A, IDH3A, IL2RA, KCNJ12, KCNK1, LCE1E, MAML2, MRGPRX1, MUC21, NPSR1, OR10G7, OR10H3, OR10H4, OR10Z1, OR13F1, OR1F1, OR1G1, OR1M1, OR2A12, OR2A2, OR2C3, OR2T2, OR4C3, OR4K17, OR4X2, OR5B2, OR6C70, OR8B12, OR8I2, OR8U1, PROKR2, PSCA, RPS16, SPRR3, SPRR4, THEM6, ZNF676, ZNF696, ZNF83

Column: oncotarget-08-58835-s005.xlsx-Sheet1-Associated_Gene_Name
Caption: level in cancers than in normal tissues (fold change > 2, p < 10–4) (**Supplementary Table 4**)
Genes (46): CHRNA7, DAGLB, DRD5, GAL3ST3, HTR1A, IDH3A, IL2RA, KCNJ12, KCNK1, KLF14, LCE1E, MAML2, MRGPRX1, MUC21, NPSR1, OR10G7, OR10H3, OR10H4, OR10Z1, OR13F1, OR1F1, OR1G1, OR1M1, OR2A12, OR2A2, OR2C3, OR2T2, OR4C3, OR4K17, OR4X2, OR5B2, OR6C70, OR8B12, OR8B4, OR8I2, OR8U1, PRAMEF13, PROKR2, PSCA, RPS16, SPRR3, SPRR4, THEM6, ZNF676, ZNF696, ZNF83
